Paper: PMC10053618 (part 2 of 10)
Gene lists read by software from the paper's tables and supplementary files (Rummagene). Names were converted to human gene symbols, whatever the organism studied; row order is not kept.

Column: 13073_2023_1169_MOESM3_ESM.xlsx-Table_S19-Unnamed_3
Genes (2244): A4GALT, AAK1, AARS2, ABCA13, ABCA9, ABCB8, ABCC3, ABCF3, ABHD14A, ABHD14B, ABHD3, ABHD5, ABI1, ABLIM1, ABLIM3, ABTB3, ACAD11, ACAD8, ACADSB, ACAP2, ACBD4, ACBD5, ACBD6, ACD, ACE, ACOT11, ACOX1, ACR, ACRBP, ACSBG1, ACSF2, ACSL1, ACSS3, ACTR2, ACTR3, ACVR2B, ACVRL1, ADAM10, ADAM12, ADAM9, ADAMTS10, ADAMTS14, ADAMTSL2, ADAR, ADARB1, ADCK2, ADCY1, ADCY3, ADD2, ADGRA2, ADGRA3, ADGRB3, ADGRG1, ADORA3, ADRA2A, ADRB1, AFAP1L1, AFG3L2, AFMID, AFTPH, AGFG2, AGO4, AGPAT1, AGTPBP1, AIF1L, AIFM2, AJAP1, AKAP12, AKAP19, AKIP1, AKIRIN1, AKIRIN2, AKR1B1, ALDH1L2, ALG12, ALMS1, ALOX12, ALOX15B, ALPK2, ALS2CL, AMD1, AMIGO1, AMPH, ANAPC13, ANKRD13A, ANKRD13B, ANKRD16, ANKRD23, ANKRD35, ANKRD39, ANKRD50, ANKRD52, ANKRD55, ANKRD65, ANO10, ANO6, ANO8, ANXA3, ANXA5, ANXA6, AOC2, AOC3, AP3S1, AP3S2, APAF1, APBA2, APBA3, APBB1, APH1B, APLP2, APMAP, APOL1, APP, APPL1, APRT, AQP7, AREL1, ARF3, ARFGEF3, ARFIP1, ARFRP1, ARG2, ARHGAP18, ARHGAP19, ARHGAP24, ARHGAP29, ARHGEF15, ARHGEF17, ARHGEF5, ARID4A, ARID4B, ARL10, ARL2BP, ARMC3, ARMC9, ARMH4, ARNT2, ARPC2, ARPC3, ARPC4, ARPIN-AP3S2, ARPP21, ARRDC4, ASAH1, ASAP2, ASB2, ASCL2, ASIC1, ASPSCR1, ATAD3A, ATAD3C, ATF4, ATF6, ATG2A, ATG3, ATN1, ATP10A, ATP11B, ATP5F1E, ATP5PB, ATP6V0E1, ATP6V0E2, ATP6V1B2, ATP6V1D, ATP7B, ATP8A2, ATP8B2, ATXN10, ATXN7L3B, AUTS2, AVPR1A, AXIN2, AZI2, AZIN1, AZIN2, AZU1, B2M, B4GALT4, B4GALT5, B4GAT1, BACH1, BACH2, BAG2, BAG3, BAHD1, BAZ1A, BAZ2B, BCAR3, BCL2A1, BCL2L13, BCL2L2, BCL7A, BCL7C, BCR, BDNF, BEND5, BICC1, BIN1, BIRC2, BIVM, BLOC1S6, BLTP3B, BLZF1, BMAL1, BMAL2, BMERB1, BMPER, BMPR1A, BNIP2, BPI, BPNT1, BRAP, BRF1, BRI3, BRK1, BROX, BST1, BTBD10, BTN2A1, BTNL9, BTRC, C12orf60, C17orf75, C18orf32, C19orf33, C1D, C1GALT1, C1S, C1orf115, C1orf198, C1orf21, C1orf35, C3orf52, C4BPA, C6orf62, C8orf88, C9orf72, CA8, CABIN1, CACHD1, CACNA1C, CACNA1H, CACNA1I, CACNG8, CADM2, CALD1, CALHM5, CALM2, CALM3, CAMKK1, CAMKK2, CAMP, CAMTA1, CAP1, CAPN11, CAPN2, CAPN5, CAPN7, CAPZA1, CAPZA2, CARD16, CARD6, CARMIL3, CARS2, CASP1, CASP8, CASTOR1, CAVIN1, CAVIN2, CBFA2T2, CBFB, CBLN3, CBS, CBX5, CC2D1B, CC2D2B, CCDC142, CCDC159, CCDC180, CCDC186, CCDC28A, CCDC3, CCDC34, CCDC47, CCDC71L, CCDC82, CCDC85C, CCDC89, CCL23, CCN2, CCNDBP1, CCNE2, CCNI2, CCNY, CCP110, CCPG1, CCR3, CCR5, CD160, CD200, CD200R1, CD27, CD2AP, CD302, CD36, CD40, CD46, CD55, CD7, CD81, CDA, CDC14A, CDC40, CDC50B, CDC5L, CDH5, CDH6, CDK19, CDK4, CDKN1C, CDKN2B, CDO1, CDPF1, CDR2, CDS1, CDV3, CEACAM19, CEACAM6, CEACAM8, CELSR2, CELSR3, CENPT, CENPV, CENPW, CEP112, CEP15, CEP162, CEP170B, CEP19, CEP41, CEP68, CERCAM, CERT1, CFAP161, CFAP68, CFH, CFLAR, CHAC2, CHCHD6, CHD1, CHD1L, CHD6, CHL1, CHLSN, CHMP1B, CHMP3, CHMP4C, CHMP5, CHMP7, CHPF, CHST14, CHSY3, CHUK, CHURC1, CIRSR, CISD1, CKAP4, CKLF, CLCC1, CLCN3, CLDND1, CLEC1B, CLIC1, CLIP4, CLTCL1, CLU, CMTM2, CMTM4, CMTM5, CMTM6, CMTM7, CNBP, CNEP1R1, CNN1, CNN3, CNNM1, CNR2, CNTLN, COA7, COASY, COCH, COL11A2, COL17A1, COL24A1, COL4A1, COL5A1, COL6A1, COLGALT2, COLQ, COP1, COPZ2, COQ10B, COQ2, CORO1B, COXFA4L2, CPA5, CPEB3, CPED1, CPLANE1, CPNE4, CPNE8, CPSF2, CPT1A, CREB3L1, CRTC3, CRY2, CRYBG3, CRYL1, CRYZL1, CSDE1, CSGALNACT2, CSNK1A1, CSNK1G3, CSTA, CTBP2, CTDSPL, CTNNA3, CTSA, CTSG, CTSL, CTSS, CTTN, CUL1, CUL3, CWC25, CX3CR1, CXCL5, CXXC4, CYB561, CYB5R1, CYB5R2, CYB5R4, CYP27A1, CYP2J2, CYP7B1, CYRIB, DAB2, DAB2IP, DAGLA, DBNDD2, DCAF16, DCAF4, DCAF4L1, DCAF6, DCBLD2, DCHS1, DCP2, DCPH1, DCTD, DCTN4, DDAH1, DDHD2, DDIAS, DDR1, DDX31, DDX43, DDX47, DDX54, DDX56, DDX60, DECR2, DEFA1, DEFA3, DEFA4, DENND11, DENND1B, DERA, DET1, DHRS3, DHRS7, DHX30, DIDO1, DIP2C, DIPK1A, DIPK2A, DIS3L, DLGAP2, DMRTA1, DMWD, DMXL2, DNAAF10, DNAH14, DNAJA1, DNAJC3, DNAJC30, DNAJC5, DNM3, DNPEP, DNTTIP1, DOCK1, DOCK6, DOCK7, DOCK9, DPH3, DPYD, DR1, DRAXIN, DRG2, DROSHA, DSC2, DSCAML1, DSEL, DST, DTX3L, DTX4, DUOX2, DUSP16, DUSP5, DVL1, DVL2, DYNC1LI1, DYNC2H1, DYNLT1, DYRK1A, DYRK2, DYSF, E4F1, EBF4, ECE1, ECPAS, ECT2, EDAR, EEF1A2, EEF1AKMT1, EEF2K, EEIG1, EFCC1, EFHD1, EGF, EGFL7, EGLN1, EHD2, EHD3, EHHADH, EID3, EIF1B, EIF2AK1, EIF2AK2, EIF2D, EIF4G2, EIF4G3, ELANE, ELOVL3, ELOVL7, ENDOD1, ENO2, ENPP2, ENPP3, ENTPD2, ENTPD6, ENTPD7, EPAS1, EPHA1, EPHA4, EPHB3, EPHB4, EPM2A, EPPK1, ERFE, ERG, ERGIC1, ERGIC2, ERI3, ESAM, ESM1, ESYT1, ETF1, ETFA, ETS1, EVL, EXD2, EXD3, EXOC1, EXOC6B, EXT2, EXTL3, F13A1, F2RL3, FAHD2B, FAM124B, FAM13A, FAM149B1, FAM151B, FAM174A, FAM20B, FAM217B, FAM219B, FAM86B1, FAM89A, FAM8A1, FANCC, FAR1, FASTK, FBF1, FBLN7, FBN1, FBXL3, FBXL5, FBXO2, FBXO38, FBXO44, FBXW10B, FBXW2, FBXW4, FEM1C, FER, FERMT2, FFAR3, FGD6, FGF2, FGFR2, FGL2, FHAD1, FHIP2A, FHIP2B, FHL2, FIGNL2, FILIP1L, FKBP9, FLNB, FLT3LG, FLT4, FMNL2, FMNL3, FMO5, FMOD, FOSL2, FOXN3, FPGS, FPGT, FPR3, FRAS1, FRAT2, FRMD3, FTH1, FTO, FXN, FXYD1, FXYD2, FXYD7, FZD6, G0S2, GABRB2, GABRB3, GAL3ST4, GALK2, GALM, GALT, GAMT, GARIN5A, GAS2L1, GASK1B, GATA2, GATD1, GBA1, GCA, GCN1, GCNT4, GCSAM, GDE1, GDF7, GDPD5, GET1, GFRA2, GGH, GIMAP5, GINS1, GIPC1, GIT2, GLB1L, GLB1L2, GLCE, GLDN, GLI4, GLMP, GLT8D2, GMPR2, GNA13, GNAI1, GNAI3, GNAS, GNAZ, GNB4, GNE, GNG10, GNG11, GNG2, GNG7, GOLGA6L4, GOLGA7B, GOLGA8M, GOLGA8N, GOLGA8O, GOLGA8R, GOLIM4, GOLM1, GOLM2, GORASP2, GOSR2, GP1BA, GP5, GP6, GP9, GPA33, GPANK1, GPR137B, GPR150, GPR155, GPR157, GPR18, GPR27, GPR85, GPRC5C, GPSM1, GPX7, GRAMD2B, GRAP, GRB2, GREB1, GRIK4, GRN, GRPEL2, GRTP1, GSK3B, GSKIP, GSTM2, GSTM4, GSTO1, GSTP1, GTF2B, GTPBP1, GTPBP3, GUCY1A1, GUCY1B1, GYG1, GZMK, H1-6, H2AC6, H2AZ1, H2BC12, H2BC21, H3-3A, H3-7, H3C6, H4C15, HACD3, HACD4, HADH, HAPSTR1, HBG2, HBP1, HDAC11, HDC, HEBP2, HEMK2, HENMT1, HERC2, HERC5, HERPUD2, HES1, HEXIM2, HEY1, HGSNAT, HHAT, HIC2, HID1, HIP1R, HKDC1, HLCS, HMGB2, HNRNPK, HOPX, HORMAD1, HOXA1, HOXA10, HOXA9, HOXB2, HOXB4, HOXC4, HPS4, HRAS, HRH4, HSBP1, HSD17B11, HSDL2, HSF2, HSPA12A, HSPA1A, HSPA1L, HSPE1-MOB4, HSPG2, HTATIP2, HTRA1, HUNK, HYCC2, IBA57, ICA1L, ID3, IDO1, IFFO2, IFI16, IFI27, IFI44, IFI44L, IFI6, IFIH1, IFIT1, IFIT2, IFIT3, IFIT5, IFNAR1, IFNGR1, IFNGR2, IFRD1, IFT22, IGF1, IGF2R, IGFBP2, IGFBP3, IGSF8, IKBIP, IL11RA, IL15, IL17RE, IL18RAP, IL1R1, IL34, IL6ST, ILK, ILKAP, INAFM2, INHBA, INO80E, INPP4B, INPP5E, INTS5, INVS, IPMK, IRAK3, IRF2BP1, ISL2, ISM1, ISY1, ITCH, ITFG1, ITGA1, ITGA2, ITGA2B, ITGA6, ITGB1, ITGB3, ITGB4, ITGB5, ITGB8, ITM2B, ITPKB, JADE2, JAM3, JHY, JMJD4, JMJD7, KALRN, KANK1, KANSL1L, KAT14, KAZN, KBTBD12, KBTBD7, KCMF1, KCNA3, KCNC4, KCND3, KCNE3, KCNH2, KCNH3, KCNIP2, KCTD2, KCTD20, KCTD21, KCTD7, KDELR3, KDM1A, KDM1B, KDM2B, KDM7A, KDR, KIAA0232, KIAA0513, KIAA0825, KIAA1191, KIAA1217, KIDINS220, KIF1B, KIF2A, KIF3C, KIF5B, KITLG, KL, KLC2, KLF11, KLF14, KLHL12, KLHL22, KLHL25, KLHL29, KLHL3, KLHL36, KLHL42, KLHL6, KLHL8, KPNB1, KRABD3, LAMA4, LAMTOR1, LAMTOR3, LAMTOR4, LAMTOR5, LAPTM4B, LARGE2, LARP1B, LAX1, LBH, LBR, LCMT2, LCN2, LDB2, LDLRAD4, LDLRAP1, LEMD2, LENG8, LEP, LEPR, LEPROT, LETM1, LGALSL, LHFPL6, LIG4, LILRA5, LILRB5, LIMS1, LIMS2, LIN54, LIN7A, LINGO2, LIPC, LIPN, LIPT2, LMBRD1, LMBRD2, LMF1, LMNB1, LMO2, LMO4, LMTK2, LONRF2, LOXL1, LPIN1, LPL, LRFN3, LRIF1, LRP11, LRP1B, LRP5, LRRC14, LRRC2, LRRC32, LRRC41, LRRC49, LRRC75A, LRRC75B, LRRC8C, LRRCC1, LRRK2, LRRN3, LSM1, LSMEM1, LTA4H, LTAP1, LTBP1, LTBP3, LTC4S, LTF, LTO1, LY6G6F, LY96, LYRM9, LYSMD4, LYST, LZTFL1, LZTS2, MACF1, MACROD1, MACROD2, MAFB, MAGEF1, MAGI2, MAGI3, MAK, MALL, MAML2, MAN1C1, MANSC1, MAP1A, MAP1B, MAP1LC3B, MAP2K4, MAP3K1, MAP3K2, MAP3K6, MAP3K7CL, MAP7, MAP9, MAPK1, MAPK14, MAPK3, MAPK9, MAPKAPK2, MARCHF7, MARCHF9, MARK3, MAT2B, MBD2, MBD3, MBTPS1, MCAM, MCEMP1, MCL1, MCM4, MCMBP, MCU, MCUR1, MDM2, ME2, MED10, MEGF9, MEIS1, MELTF, MEOX1, MESD, MESP1, METRN, METTL16, METTL24, METTL2A, METTL9, MFGE8, MGAT3, MGLL, MIA2, MIB1, MICU1, MICU2, MICU3, MIEF1, MIER1, MINDY3, MINDY4, MIPEP, MIPOL1, MIS18BP1, MLXIPL, MMADHC, MME, MMP1, MMP14, MMP19, MMP28, MMP8, MMRN1, MNDA, MOB1A, MOB1B, MORC2, MORC3, MORF4L1, MPEG1, MPI, MPIG6B, MPL, MPO, MPPED2, MPRIP, MPZL2, MPZL3, MRI1, MROH7, MRPL43, MRPL44, MRPS14, MRPS2, MRTFB, MS4A2, MS4A4A, MSH6, MSL1, MSRB1, MSRB2, MT1E, MT1F, MT1X, MTA1, MTA3, MTARC1, MTF1, MTHFS, MTIF2, MTMR10, MTMR3, MTMR6, MTPN, MTRES1, MTRFR, MTURN, MTX1, MUC16, MUTYH, MVB12B, MX1, MX2, MXD1, MXRA8, MYL4, MYL6, MYL9, MYLK, MYO10, MYO18B, MYO1B, MYO1D, MYO6, MYOM2, MYSM1, MYZAP, MZT2A, N4BP1, NAALAD2, NAB1, NACC2, NADK, NAE1, NAF1, NAMPT, NAPG, NAT1, NAV1, NAV2, NAXE, NBN, NBPF1, NBPF11, NBR1, NCALD, NCAPG, NCKAP1, NCKAP5, NCOA4, NDC80, NDEL1, NDFIP1, NDRG2, NDST1, NDUFB3, NDUFB5, NDUFB6, NECAB3, NECTIN1, NEDD4L, NEFH, NEFL, NEGR1, NEIL2, NEK7, NET1, NEU1, NEURL1B, NEXN, NFATC1, NFIB, NFU1, NFXL1, NHLRC3, NHLRC4, NID1, NINL, NKAPL, NKX3-1, NLK, NLRP2, NME7, NMI, NMNAT3, NMT2, NNT, NOG, NOL9, NOP10, NOP56, NOS3, NOSIP, NOTCH3, NOTCH4, NOVA1, NOX5, NPAS2, NPHP1, NPIPA1, NPTXR, NR2F2, NR2F6, NRAS, NRBF2, NRDC, NRG2, NRG4, NRGN, NRN1, NRP1, NRP2, NRXN2, NSD2, NSUN3, NT5C2, NT5C3A, NT5C3B, NT5E, NT5M, NTM, NTNG1, NUB1, NUDCD3, NUFIP2, NUMB, NUP205, NUP214, NUP50, NUP85, NYAP1, NYNRIN, OAS1, OAS3, OASL, OAZ1, OBSCN, OBSL1, OCIAD2, ODC1, OGFRL1, OLAH, OLFM1, OLFM2, OLFM4, OLIG2, OR2C3, OR7D2, OS9, OSBPL11, OSBPL2, OSBPL6, OSBPL8, OSBPL9, OSGIN2, OSTF1, OSTM1, OTX1, OXSR1, P2RX1, P2RY1, P2RY12, P2RY14, P3H1, P3H4, PACRG, PACSIN2, PAFAH1B2, PAIP2, PANK2, PANX1, PAPPA2, PAQR7, PAQR8, PARD3, PARP14, PARP9, PARVA, PARVB, PASK, PATJ, PATL1, PAWR, PAXIP1, PBX2, PCBD2, PCBP4, PCDH1, PCDH18, PCDHGA10, PCDHGA3, PCDHGB7, PCED1A, PCGF2, PCLO, PCMT1, PCMTD1, PCNT, PCOLCE2, PCSK6, PDCD10, PDCD7, PDE12, PDE3A, PDE5A, PDE8A, PDE8B, PDE9A, PDGFA, PDGFB, PDGFC, PDGFRB, PDK4, PDLIM1, PDRG1, PDZD2, PEAR1, PEBP1, PELI1, PELI2, PELI3, PES1, PEX5, PF4, PF4V1, PFDN5, PGAM1, PGAP4, PGD, PGM2, PHC1, PHC2, PHF10, PHF20L1, PHF21A, PHF5A, PHLDA1, PHLDB1, PI15, PICALM, PIERCE2, PIEZO1, PIEZO2, PIGB, PIGO, PIGP, PIH1D1, PIK3C2B, PIK3CA, PIK3IP1, PINLYP, PIP4K2B, PIP4P2, PITPNA, PJVK, PKD1, PKN2, PKN3, PKP3, PLA2G12A, PLA2G4A, PLA2G4F, PLAAT1, PLBD1, PLCB4, PLCE1, PLCG1, PLCL2, PLD1, PLEKHA7, PLEKHA8, PLEKHG5, PLEKHM3, PLLP, PLOD2, PLPP7, PLPPR4, PLSCR1, PLSCR3, PLXDC1, PLXDC2, PLXNA1, PLXNB1, PNMA1, PNMA2, PNMA8B, PNPLA8, POGLUT3, POLA2, POLB, POLD2, POLR1A, POLR2H, POLR2K, POLR3E, POLR3H, POMC, POMGNT1, POMT1, POU6F1, PPBP, PPFIA3, PPIAL4G, PPID, PPIE, PPM1E, PPP1R12A, PPP1R12B, PPP1R15A, PPP1R3E, PPP2R2A, PPP2R3C, PPP2R5A, PPP3CA, PPP3R1, PPP4R2, PRAG1, PRDM5, PRDX5, PRICKLE2, PRKAA1, PRKACA, PRKAR1A, PRKAR2B, PRKG1, PRKN, PRKRA, PRMT7, PRNP, PRORP, PROS1, PRPH2, PRRT2, PRRT4, PRSS21, PRTFDC1, PRTN3, PRUNE1, PRXL2A, PSAP, PSEN1, PSENEN, PSKH1, PSMA4, PSMD13, PSMD14, PSMD4, PSME2, PSME3, PTCRA, PTDSS2, PTEN, PTGDR2, PTGDS, PTGES3L, PTGFRN, PTGR1, PTGS1, PTK7, PTP4A1, PTP4A2, PTPN12, PTPN18, PTPRN2, PTPRS, PURG, PVR, PXDC1, PXDN, PXDNL, PXK, PXMP4, PYGL, QKI, QPCT, QTRT1, R3HCC1L, RAB10, RAB11A, RAB11FIP3, RAB11FIP5, RAB13, RAB1A, RAB21, RAB24, RAB27A, RAB27B, RAB2A, RAB31, RAB32, RAB33B, RAB37, RAB39A, RAB3D, RAB40B, RAB5A, RAB5IF, RAB7A, RAB8A, RAB8B, RAC1, RAD51D, RAD54L2, RAF1, RAI1, RALB, RALBP1, RAMAC, RAMP3, RANBP9, RANGRF, RAP1B, RAP2A, RARG, RB1, RB1CC1, RBBP5, RBBP8, RBFOX2, RBM17, RBM20, RBM44, RBM45, RBP7, RBPMS2, RCAN3, RCBTB2, RCC1L, RCHY1, RECK, RECQL, REEP3, RELN, REPIN1, REPS1, RESF1, RETREG1, RFPL2, RFTN1, RFXAP, RGMA, RGMB, RGPD5, RGPD6, RGS2, RGS6, RHOBTB1, RHOF, RHOT1, RICTOR, RIGI, RILPL2, RIMBP2, RIOK3, RIOX1, RIT1, RMDN2, RMI1, RMND5A, RMND5B, RNASE1, RNASE3, RNASEL, RNF11, RNF13, RNF130, RNF135, RNF141, RNF144A, RNF146, RNF149, RNF216, RNF6, ROBO1, ROCK2, ROGDI, ROR2, RPL14, RPL23A, RPL3L, RPLP2, RPS6KA2, RPS6KL1, RPUSD3, RRAGD, RRM1, RRM2B, RRP8, RSBN1L, RSU1, RTF2, RTKN, RTL10, RTN1, RTN2, RTN3, RTN4RL1, RUBCNL, RUFY1, RUFY2, RUSC1, RUSF1, RWDD2A, RWDD2B, S100A12, S100A6, S100A8, S100P, S100Z, S1PR1, S1PR2, SAMD1, SAMD14, SAMD8, SAMD9, SAMD9L, SARDH, SARM1, SASH1, SATB1, SAYSD1, SCAI, SCCPDH, SCLT1, SCMH1, SCML4, SCN1B, SCN4A, SCN7A, SCRN2, SCYL2, SDCBP, SDE2, SDF2, SDR39U1, SEC14L2, SEC14L5, SEC23B, SELENOM, SELENON, SELENOT, SELP, SEMA4C, SEMA4F, SEMA5A, SEMA7A, SEPSECS, SEPTIN1, SEPTIN10, SEPTIN5, SEPTIN8, SEPTIN9, SERINC1, SERINC3, SERINC5, SERP1, SERPINB1, SERPINB10, SERPINE2, SERPINH1, SESN1, SESN3, SETD4, SETD7, SF3A2, SF3B1, SF3B6, SFMBT1, SFRP1, SFT2D1, SFXN5, SGK2, SGSH, SGSM3, SH2D3A, SH3BGRL2, SH3GLB1, SH3GLB2, SH3PXD2B, SHC2, SHE, SHISA2, SHISAL2A, SHOC2, SHROOM1, SHROOM3, SIAE, SIGIRR, SIGLEC6, SIGLEC8, SIMC1, SIPA1L1, SIRAL1, SIX5, SKAP1, SKIL, SLAIN2, SLC12A3, SLC16A10, SLC16A11, SLC16A13, SLC22A1, SLC22A4, SLC22A5, SLC24A3, SLC24A4, SLC25A10, SLC25A24, SLC25A44, SLC25A45, SLC26A11, SLC26A5, SLC29A1, SLC2A4RG, SLC30A1, SLC33A2, SLC35A1, SLC35D1, SLC35D2, SLC37A3, SLC40A1, SLC44A1, SLC45A3, SLC4A1AP, SLC4A7, SLC5A5, SLC6A15, SLC71A2, SLC7A11, SLC7A6, SLC7A8, SLC8A3, SLC9A8, SLC9B2, SLCO4C1, SLFN12, SLFNL1, SLITRK5, SLU7, SMAD3, SMCHD1, SMPD3, SMPDL3A, SMTN, SNAP23, SNAP29, SNN, SNPH, SNTA1, SNX18, SNX22, SNX25, SNX3, SNX9, SOD2, SORBS2, SORBS3, SOS2, SOX8, SP1, SP3, SPACA9, SPARC, SPAST, SPATA1, SPATA7, SPDYC, SPEF2, SPEG, SPHK1, SPNS3, SPOCK1, SPON1, SPON2, SPOPL, SPPL2A, SPRY1, SPRY2, SPSB2, SPX, SQOR, SRBD1, SRD5A3, SRGAP1, SRGAP2B, SRGN, SRM, SRPK1, SRSF8, SRXN1, SSH2, SSX2IP, ST3GAL1, ST6GAL1, ST6GALNAC1, ST6GALNAC2, ST6GALNAC6, ST8SIA5, STAC, STAM2, STARD3NL, STEAP4, STING1, STK38, STMN3, STOM, STON2, STRIP2, STUM, STX10, STX11, STX7, STXBP3, SUCNR1, SUCO, SUMO1, SUN1, SUOX, SUPT20H, SUPT4H1, SUSD1, SUSD3, SUZ12, SYCE1, SYCP1, SYF2, SYNE3, SYNJ1, SYNM, SYNPO, SYPL1, SYTL2, TAB1, TAB2, TADA3, TAF12, TAF13, TAF6L, TAF7, TANK, TARS3, TAS2R60, TATDN2, TAX1BP1, TAX1BP3, TBC1D1, TBC1D12, TBC1D14, TBC1D8, TBCD, TBK1, TBL2, TC2N, TCAF1, TCEA3, TCF12, TCTN2, TCTN3, TDP2, TDRD3, TDRD7, TDRP, TEAD2, TENT4A, TENT5A, TESPA1, TFAP4, TFDP2, TFPI, TGFB1I1, TGFB2, TGFB3, TGIF1, THAP10, THAP3, THBS1, THRA, TIGD5, TIPE1, TJP1, TJP2, TK2, TLCD2, TLCD3A, TLE3, TLN1, TLR4, TM9SF2, TMBIM4, TMCC1, TMCC3, TMCO1, TMED4, TMED7-TICAM2, TMEM109, TMEM117, TMEM132E, TMEM167A, TMEM167B, TMEM170B, TMEM177, TMEM200A, TMEM201, TMEM204, TMEM25, TMEM272, TMEM273, TMEM33, TMEM38B, TMEM40, TMEM44, TMEM50A, TMEM50B, TMEM59, TMEM62, TMEM63A, TMEM8B, TMIE, TMPRSS4, TMTC1, TMX1, TNFRSF10A, TNFSF10, TNFSF4, TNIK, TNNC2, TNPO3, TOB1, TOM1L1, TOP1, TOPORS, TOR1B, TP53I13, TP53I3, TPCN1, TPD52L2, TPM1, TPM4, TPMT, TPO, TPST1, TRAF5, TRAFD1, TRAPPC1, TRAPPC2B, TRAPPC3L, TREML1, TRHDE, TRIM2, TRIM21, TRIM22, TRIM27, TRIM28, TRIM38, TRIM47, TRIM6, TRIM61, TRIM68, TRIM73, TRIO, TRIP4, TRIP6, TRIQK, TRMT9B, TSC22D1, TSEN34, TSG101, TSHZ3, TSLIG3B, TSPAN15, TSPAN9, TSPYL5, TTC19, TTC33, TTC34, TTC39C, TTC9, TTLL7, TUBA8, TUBB1, TUBB6, TUBGCP4, TUSC3, TUT7, TVP23B, TWIST2, TXN, TXNRD3, TYMP, TYSND1, UBA3, UBE2D3, UBE2E2, UBE2E3, UBE2F, UBE2G2, UBE2K, UBE2R2, UBE2W, UBE4B, UBIAD1, UBLCP1, UBN1, UBOX5, UBQLN4, UBR2, UBXN2A, UBXN2B, UBXN7, UCHL1, UCKL1, UGCG, UGGT2, ULK2, UNC13B, UNK, UQCC1, UQCRB, URGCP, USF1, USP15, USP18, USP20, USP25, USP3, USP36, USP4, USP5, USP8, UXS1, VAMP3, VAMP5, VAPA, VAT1, VCL, VCPIP1, VCPKMT, VEGFC, VENTX, VEPH1, VIL1, VIPR1, VIPR2, VMAC, VMP1, VNN2, VPS13B, VPS41, VPS4A, VPS4B, VPS51, VRK2, VSTM4, VTA1, VWA5A, VWCE, VWF, WAC, WARS1, WASF3, WASHC2A, WASHC4, WBP1L, WBP4, WDFY1, WDR17, WDR26, WDR48, WDR5, WDR86, WFDC1, WNK2, WNT10A, WNT5B, WNT7A, WSB2, WSCD2, WTAP, WTIP, WWOX, XPNPEP1, XRCC3, XRCC4, XRCC5, XRN2, YBEY, YEATS2, YIPF1, YIPF2, YOD1, YPEL5, YTHDF3, YWHAE, YWHAH, YWHAZ, ZBED3, ZBED6, ZBTB18, ZBTB25, ZBTB34, ZBTB38, ZBTB39, ZBTB4, ZBTB42, ZBTB45, ZC2HC1C, ZC3H11A, ZC3H14, ZCCHC17, ZDHHC1, ZDHHC11B, ZDHHC17, ZDHHC20, ZDHHC24, ZFAND3, ZFP14, ZFP28, ZFP30, ZFP82, ZFP90, ZFYVE16, ZFYVE9, ZIK1, ZKSCAN4, ZKSCAN5, ZMPSTE24, ZMYND11, ZNF106, ZNF112, ZNF117, ZNF135, ZNF142, ZNF154, ZNF17, ZNF175, ZNF180, ZNF208, ZNF226, ZNF233, ZNF234, ZNF24, ZNF250, ZNF256, ZNF264, ZNF267, ZNF281, ZNF282, ZNF283, ZNF300, ZNF304, ZNF322, ZNF329, ZNF331, ZNF337, ZNF343, ZNF347, ZNF354C, ZNF358, ZNF366, ZNF382, ZNF385B, ZNF395, ZNF416, ZNF418, ZNF419, ZNF428, ZNF454, ZNF460, ZNF470, ZNF471, ZNF485, ZNF491, ZNF496, ZNF500, ZNF512B, ZNF514, ZNF516, ZNF517, ZNF518A, ZNF532, ZNF541, ZNF543, ZNF547, ZNF548, ZNF549, ZNF551, ZNF568, ZNF574, ZNF577, ZNF580, ZNF585B, ZNF599, ZNF606, ZNF607, ZNF609, ZNF623, ZNF625, ZNF649, ZNF662, ZNF677, ZNF70, ZNF71, ZNF726, ZNF727, ZNF74, ZNF747, ZNF76, ZNF771, ZNF774, ZNF790, ZNF814, ZNF83, ZNF84, ZNF853, ZNF862, ZNF875, ZNF880, ZNF891, ZNFX1, ZNRF1, ZNRF3, ZSCAN16, ZSCAN18, ZSCAN25, ZSCAN9, ZSWIM5, ZSWIM6, ZWILCH
